Gene lists read by software from the paper's tables and supplementary files (Rummagene). Names were converted to human gene symbols, whatever the organism studied; row order is not kept.

Genes (8): TLR1, TLR2, TLR3, TLR4, TLR5, TLR7, TLR8, TLR9
Column: biology-14-01724.nxml-Table_3-Gene_Name

Paper: PMC12730973
